Source: Rummagene, which extracts columns of genes from supplementary tables. Genes are given as human symbols even where the study used another organism, and not in the table's order.

Genes (77): CCT4, RPS16, PCOLCE, AK6, UTP15, PCARE, EFCAB5, ENO1, SRPX, CALML4, OBSCN, PRPS1, RAN, HTRA1, KSR2, RPS20, RUVBL1, UNC5C, BMPR1A, SGF29, CEP295NL, MSH5, PCDHGA12, DBI, RPS6, RPL27A, CHRM1, LGMN, SH3PXD2B, DOK6, TRA2B, CCT2, RPL4, COPG2, RICTOR, ATP5F1A, RPS2, CFL1, USF3, TINAGL1, NEB, DDX5, SLC25A5, RASSF5, OAT, TCP1, LGR6, ZBTB8A, DCAF7, MEF2D, RPS4X, CACNA2D4, RPL29, SHROOM3, CENPF, EEF2, CCT3, RPS13, RPL28, ZNF598, WWP1, RPS11, RHOT1, RPS24, TUBA1C, TXN, RPL12, RPL8, RYR1, HSPA1B, EEF1G, FADD, FLNB, PKN1, CBS, HIPK3, PCMT1
Column: mmc1.xlsx-FC_10-Gene_names

Paper: PMC12155759
